Paper: PMC7782839
Source: Rummagene, which extracts columns of genes from supplementary tables. Genes are given as human symbols even where the study used another organism, and not in the table's order.

Column: 41416_2020_1178_MOESM2_ESM.xlsx-Table-2-Gene
Caption: with significant frequency in the literature as being correlated with EMT (see Methods; Fig. **2**)  Dataset 2
Genes (934): COL4A2 LAMB3 DSE PTGS1 EPHB2 MPP7 EPPK1 GGCT ANO1 LCP1 EFNA1 ARTN CIP2A TFAP4 PRR15 KLC3 DHRS2 STEAP4 KRT14 PAK6 ULBP2 NRP2 NEGR1 PATJ OSBPL3 BLNK GLI1 TET1 MET GJB3 ZEB2 SEC31A GOLT1A LUM SHROOM3 MAP7 TAGLN TM4SF5 UPP1 PI3 NDRG1 SCG2 DST ANXA9 DIXDC1 CDH11 CCR7 NID2 ADAM12 TTC28 FLRT2 EHF MGP PTAFR CRIPTO DDR1 GSK3B PRRG4 BICDL2 WIPF1 NECTIN3 CRLF1 ITGB4 TBC1D23 STX19 VAV3 NAV1 HRH1 CA2 HS3ST3A1 ABLIM1 CXCL1 RNF14 TUG1 FOXD3 SIRT1 FOSL1 EFCAB14 RECK SFRP1 IGFBP3 SRPX IFIT3 ACTA1 TGFB2 CD24 CXADR CBLC THY1 EPS8L1 PLPP2 POSTN TIMP2 ECM1 ANXA6 PARD6A EFHD2 FAM110C TNFRSF12A GNG11 XDH TNFRSF11B PLA2G7 ABCA12 ID2 CCND2 IL18 SKIL COL13A1 MFF FUCA1 OGDH RBMS1 AREG TMC4 INHBB TUBA4A PTGER2 S100A9 KIT SELENBP1 SYK TMEM126B MAP1B ABCA1 SOX9 BMP1 CXCL6 WWC1 SLC6A8 GADD45B HPS5 CLDN1 PLAUR HBEGF ABCB8 SLIT3 STAT3 IL13RA2 DKK3 ANXA8 MBNL1 IQCB1 FGF2 ANPEP IGFBP4 MAFB ASCL2 MARK3 SERPINB2 MMP1 PDGFC SPRR1B CUX1 MEST FAAH2 CCL21 FOXC1 ABI1 STAT1 ESR1 FUT3 CDH3 MMP7 SFRP4 MYO5B TGFBR3 CDK14 LOXL1 RHOD TCF3 PROM2 MUC1 TRPS1 IKBIP KLK10 RAB26 DENND2D GADD45A RCOR1 OSM BTBD7 CDH13 SMAD7 PARD6B COA1 NANOG ITGB1 CCN2 GRHL1 KRT19 RAB6A LTBP2 PHGDH ARMCX1 PNMA2 IL1R1 MAPK13 TIA1 SERPINH1 SERPINB1 ANKHD1 DOCK10 SLC37A2 FAP TMPRSS13 STAP2 SNAI1 FLNA MMP12 ADGRF1 MMP13 DACT1 IGF1R PITPNM3 IGFBP2 IL1B CTSZ CCL18 BCL9 SAT1 ELK3 HOOK1 PRR15L ZNF165 TBX1 COBL SMAD3 MYL9 CDH2 FBXW7 MTA1 KDF1 CAVIN2 UCHL1 FSTL3 FYN TNFAIP3 CDKN2C ETS2 YBX1 TSPAN13 KLF17 BICC1 MPRIP NEDD9 GALNT3 MYLK PRR16 WNK1 STXBP5 FGFR1 CD68 FGFBP1 KCNK1 L1CAM CDH6 KLK8 TGFB1 PPARG S100P MYO6 EXPH5 ERBB3 CNKSR1 FOXA1 SEMA5A SLC16A5 COL1A1 HACL1 TCF4 SNTB1 NANOGP8 ANXA3 B4GALT4 SENP1 TP53I3 COL6A3 MMP14 DAPP1 PLAT P3H1 ARHGAP8 GKN1 HS3ST3B1 TBXT ADAM19 MMP10 VCAM1 WNT11 ITGB5 MAPK7 GALNT10 TOB1 CEACAM6 SMPDL3B CCN5 SDC1 GLIPR1 FA2H PTGIS SLC22A4 FOXC2 SULF1 MYH14 THBD FXYD3 MFAP5 PPFIBP2 TMEM125 FOXA2 GLIPR2 TMPRSS11E FAT4 PMEPA1 ANKLE2 EVPL NREP VEGFC SMAD2 PRC1 PDGFD CTNND1 AHNAK LAMA3 DAB2IP ARFGAP1 EDN1 WWTR1 IL11 SHC1 DIO2 CASK GLYR1 LARP6 PLOD2 B2M MCM7 DOCK9 DPYSL3 INHBA FZD2 IFI44 STEAP3 ADAMTS1 FMNL2 LMCD1 SOX5 FLOT2 SERPINE2 GOLM1 GRB7 AK5 MANSC1 GALE JAG1 ADAM23 PRR5-ARHGAP8 MAL2 KRT18 JARID2 BCL3 MSN CD99L2 ANKRD1 COL5A1 EPN3 DKK1 TRIM62 PLS1 ID1 NT5C2 EFEMP2 BTRC TC2N LRRC1 TIMP3 COL17A1 CTHRC1 EIF4A2 RFTN1 TUFT1 IGFBP5 GREM1 TUT7 STAT5A KRT5 CYP4F11 BDNF SACK1A CSF1 PPIB SDC4 FN1 CRB3 SLC3A2 SDC2 MUC20 COL3A1 PAPSS2 SOX2 KLF8 XYLT1 EPB41L5 SFRP2 GPC6 CEACAM5 PAG1 RUNX2 TRIM66 CEACAM1 IGF1 SPRR1A TBX3 MST1R PLAAT4 ABCC4 F11R WNT1 CORO1A CD44 SYNE2 VCAN CYP2F1 FBN2 IRF7 RGS2 KDELR3 COL6A1 LRATD1 DPP8 SH3YL1 DYRK2 HIPK2 SOX4 VSNL1 BPGM PLAGL1 PXDC1 MSRB3 NODAL TJP2 PALLD BMP7 ACTN1 CCDC50 NUAK1 ILK CMTM3 SOX10 ACAA1 DSC2 KRT7 SPHK1 ARHGAP17 ATP2C2 EPB41L3 TMT1A BMI1 MARVELD2 TIPE2 CFH CAVIN1 CCN1 EIF5A2 GNB4 GEM AP1M2 SNCA OVOL1 SLC7A5 LSR ZEB1 FBLN1 DBN1 THBS1 HMOX1 SCEL ALPK2 DEPTOR LAMA4 KLF4 FOXQ1 FUT1 CALD1 TOX3 SAA1 ISG15 TMC5 BNC2 TMEM37 PRKCH DPT CAPG DDR2 MMP2 MPZL2 ADAM15 RBM47 LAMA5 PKP1 ELF5 FAM3C EPS8L2 CBR3 KLF10 TGFBR2 TNFAIP6 JUP TNC ITGB6 S100A14 EZH2 TMEM158 PCOLCE NRIP3 KCNMA1 MARVELD3 ITGA2 PPL F3 PTPN3 ITGA3 GAS1 MAF RBMS3 KRTCAP3 HAS2 WNT5B DCLK1 CAV1 LLGL2 USP22 TJP3 SACS TGM2 ENAH PKP3 CCND1 WASF3 TFPI BMP4 MACF1 CKMT1A TP63 YAP1 SPINT2 KRT6B ITGA5 ARHGEF40 ITGA6 IL1RN LY6E PFN2 SPINK5 AQP3 PIK3CD BCL2A1 STC1 PROCR TACSTD2 MISP ERBB2 LCN2 SYT11 EMP3 SERPINE1 SLC39A6 HTRA1 SRGN CD59 SNAI3 RFLNB PRKD1 SLC2A3 LIX1L MATN3 EFEMP1 AXL COMP GALNT2 AKT3 SASH1 SCUBE3 CALB2 ALDH1A3 RAB25 PMP22 HMBS RGS4 PXN CALU SPARC DSG2 COL8A1 AKT1 NEXN TIAM1 LAMB1 CLDN11 PDCD4 BMERB1 LBH MYO9A NDN SLPI MRC2 PCBP1 STEAP1 PDPN MMP9 HMGA2 JAG2 MCAM KRT16 TSPAN4 CDKN1A SEC23A ALDH3A2 CYP1B1 FBN1 ECM2 DAB2 JUN SPINT1 RASEF GOLGA2 SPP1 SYTL1 PLAU CHST11 SCNN1A FHL1 SUSD5 OLFML3 NFATC1 BGN COL16A1 FOXM1 INPP4B CTBP1 NRG1 RNF128 NID1 PAFAH1B1 HDGF PRSS8 PDGFRA CLDN7 FGFR2 SHMT1 SUZ12 CDH1 EGFR ST14 CHN1 POU5F1 PAM MAP4K4 NTRK2 DCN PVR SBNO1 HTATIP2 TRIM16 MAP3K7 VEGFA TWIST2 FBLN2 B3GNT3 SYDE1 ONECUT2 SMAD4 LEF1 TGFBI PRKCA KIAA1191 BSPRY MAPKAP1 TJP1 DLC1 WFDC2 ZFPM2 SALL4 GFER CLDN3 PPP1R14C TMEM167A CXCR4 IFIT1 CAP2 ELF3 P4HA2 HCFC1R1 RHOB GFPT2 KLK7 CTNNB1 CXCL8 PDGFA ATP8B1 UAP1 DMKN ZCCHC24 SATB2 ESRP1 HS3ST1 P4HA3 TPM4 PTX3 BIRC3 FLNB ILDR1 TPD52L1 SEMA4C NPHP3 TMEM45B PLEK2 GSE1 EDIL3 CCL2 GRHL2 KLK6 NES ID4 IRF6 ESRP2 AOX1 OCLN KRT17 CCN6 MME MATN2 LHFPL6 COL12A1 ROR1 IER3 TWIST1 MXRA5 MITF CLDN4 ELMO3 FZD7 SMC5 NRP1 CUL4A IFITM3 MMP3 COL4A1 CYBRD1 PTHLH TGFB3 LRRC15 PRSS22 SERPINB5 ENPP2 SEMA3C WNT5A IL32 RASAL2 LRP1 PRRX1 ANK3 PERP ACTA2 APLP2 MYO5C EPB41L4B CDC50B DNAJB4 NT5E CTBP2 NNMT GPC1 GLS2 S100A4 ITGAV TIMP1 VIM ADIRF NR2F1 RLN2 FBLN5 COL6A2 LGALS1 FILIP1L PDGFRB VPS13A ADGRG1 PDLIM7 HIF1A KDM1A FSTL1 EVI2A GJA1 TPM2 ADORA2B ANTXR1 COL5A2 SEPTIN6 S100A8 STX3 ANKRD22 C1S TUBA1A PLPP3 SNAI2 TTC39A PKP2 CYP27B1 ITGA11 TGFB1I1 EPDR1 IGFBP7 GNAL HSPG2 LRATD2 CKMT1B PROM1 TMEM47 KIAA0040 TP53INP1 SYNE1 SPOCK1 GRTP1 DSP PTK2 HEG1 KRT15 LAMA2 POPDC3 PEBP1 THBS2 MRAS CDS1 LTBP1 SHH NOTCH1 TPM1 IFI30 SH2D3A RAB31 FERMT2 HEY1 EPHA1 FGFR3 OVOL2 IL4R KLK5 SCRIB COL1A2 TSPAN1 LIPG LOXL2 PAQR3 DLX2 ALDH1A1 GLDC ANGPTL2 BMP2 BIN1 CTNNBIP1 CXCL12 ZNF207 ZBTB38 ALOX5AP FOXF2 MLPH LOX RAPGEF5 NAP1L3 CGN LTBP4 PARD3 AKAP12 COL7A1 STRA6 AP1S2 CPA4 EPCAM PLEKHO1 EML1 ERMP1 IFIT2 CD9 LAD1 TMPRSS4 ST3GAL2 SATB1 GLI3 JAM3 SLIT2 KRT8 LAMC2 TPD52 CELSR2 MACC1 FHOD1 PEA15 TRIM44 TGFBR1 SIX1 TFPI2 TRIM29 MRTFA AKAP13 P3H2 GSDME FGF5 CD46 ANGPTL4 IGF2 BIK EGF MTDH ACKR3 SPRY1 FST CDH12 AGR2 CD274 NQO1 RGL1 EGR2 COLGALT2 PTEN ITGB3 INAVA NECTIN4 EPAS1 QSOX1 LAS1L GSC RHOC
